Paper: PMC7910459 (part 1 of 2)
Source: Rummagene, which extracts columns of genes from supplementary tables. Genes are given as human symbols even where the study used another organism, and not in the table's order.

Column: 41467_2021_21478_MOESM6_ESM.xlsx-3-Supplementary_Data_3_Gene_pairs_and_associated_gene_symbols
Caption: Supplementary Data_3
Genes (1870): ANKRD55 LAMB2 RAD54L SKOR1 KRT25 OXCT1 OR52B6 TAAR9 NCK2 ETV7 ERLEC1 ATP6V1B1 H2BC1 G3BP2 DARS1 SLC22A9 MYF5 CDC25C EIF6 OBSL1 ZNRF4 ALYREF FUT9 RNF2 POP7 SEC23A COPA FNDC9 GFRA4 UROC1 ACACA BRCA1 RPS3 UBAP2L USP42 CCNE2 CYP11B2 XKR7 GJA8 TNK2 GABRA6 TPH2 OR8U1 SLC18A3 RANBP9 UNC45A ARL6IP5 COQ10B NUDT12 EIF4EBP1 SOCS5 MC5R PTDSS1 TXNL4B MAPK8IP1 SPRYD3 ISY1-RAB43 AQP8 PRR3 PDHA1 ERO1B AXIN1 ADAM30 TRIML1 OR2AT4 MORC1 YIPF7 POGZ RNASE9 CERK OR5I1 WHRN CDC6 CNBD1 KCNV1 KDM6A EIF1B LIMK2 ZFR RILPL2 GNB4 GUCY2F PHLDA3 DDX47 UBE2V2 ZNF785 PRXL2B ZFPL1 SEM1 CSTL1 TAS2R41 OR12D3 PSMC1 KLK9 SKIC8 RPS4X EPC2 MLKL SORBS2 GOT1L1 CLEC3A SLC11A1 ATXN2 TSPO TMEM9 CPPED1 CLEC6A FAM135A RPL7A GPX6 DAB1 CELA2A TAAR1 GALR1 LRBA GLYR1 OR10A4 MAT2A RPL7 ZBTB10 GAPDH CSTF2T BPIFA3 SEC31A ABL2 SMARCC1 UBE2U PRDM16 LHFPL5 HPS5 SLCO1B1 BAG4 FAM47A NMT2 NKAPL COX6B1 IL36A CNOT8 GARIN6 VRTN CST5 KIF22 OR5P3 LUC7L3 RPN2 UST TGFBR2 COX4I1 SLC16A1 KCNB2 LIM2 CACNG5 MMP27 TOP1MT ZNF175 HNRNPK TRIM60 RAN PAK3 ITPRIPL2 SLC35B2 TRAK2 MED12 PSMD7 DDX18 BAZ2B ZBTB44 BICD2 MON1A IDE SEC23IP RPP25L SPTY2D1 ENO1 NEK9 SF3B1 ZC3H18 NAA10 DNASE1L3 FOXN3 ARCN1 RNF130 DMRTB1 WEE2 LMAN1L VN1R4 RRM2 TUFM TWF2 GPX5 SSTR4 RPS8 INSRR FHOD1 KRT78 YY1 CNKSR1 ESRP1 NLRP4 GCG ACCSL CYP26C1 MSH2 RANBP17 PFDN2 SNRPN TMEM54 IVD KIF9 RBMXL2 TAAR8 MEPE TSHB SLC25A2 EIF5B AP2A2 SAMD12 UCKL1 CYP11B1 APOA4 OR6V1 NUDT21 SYT13 PRLHR DDI2 OR52E8 RPL3 DCP1B AQR IFIT1B CDK2 SIGLECL1 GUCA2A SNRPC PARP1 ETFB RHO PKD1L3 DTX3L RPA2 RPL23A CST11 TASP1 SLC39A12 MMP20 GRM4 EIF3E TAAR6 CILK1 PNLIPRP1 KCNT1 CLRN1 ADAM2 LAMB1 NUP133 ADAM20 LRIT1 EVX2 MLF1 COPS6 NXF1 VTA1 ZSWIM2 CCT7 RPS7 ARL5B DCANP1 NLRX1 OR1S2 DCAF8L1 CACNG3 RUSC1 CDS1 GML RNF113B AKT2 OR51F2 SI UTP14C RACK1 ASB17 TMIGD1 VCP COPB1 CYTIP XRCC1 CLPTM1 PTCH2 GLRA1 SMC3 UTRN CST8 HADHB OR6A2 KLHDC10 RPS6KA4 SPTA1 MC2R ELMOD3 KRT76 ZP4 RPL38 CD59 SNRPB EFTUD2 PTPRS EGR4 KICS2 SYS1 SYDE1 HTR3C FFAR1 DUSP8 PPIL4 MTMR4 IL3 RD3 FRMD1 SRBD1 EIF2S1 NEBL TBPL2 STPG4 CHRNA6 CALM1 OPA1 PLK1 FGF6 RPS18 DNMT1 GYS2 TDRD3 AURKA BRMS1 OR2C3 OTOR DYNC1I1 AURKB CASKIN1 TMEM64 CCNA2 USP45 NLRP8 KIF1C ACSL3 GLT6D1 NAPA MTOR DSN1 ARHGEF3 IQCF1 ACTRT1 KRT40 SCGB1D1 DYNLRB1 TXNDC9 GOLPH3 TNPO1 TEX264 OSBPL10 PHB2 PRUNE1 POP5 TMEM131L SLC6A7 SF3A1 DNTTIP2 RBM25 TLN1 DCST2 NETO1 IL22 APOBEC1 DTX2 RBM17 ANAPC4 MND1 DNAJC6 RNASE13 MAGEA11 TNR ADGRG7 KRT74 MAGEB1 NCKAP1 RBM22 NCAPH OR1N2 PIWIL3 PSMB2 TYR NODAL CABP5 SOS1 SBF2 MRGPRD CDX4 RTF1 HLX PHLPP2 TEX55 SGK2 RAX NPDC1 TATDN1 RHBDF1 PPP1R8 ZAN BZW1 RTP2 CIAO2A ETF1 MUC17 CHAT PLEKHO1 IRGC NKX2-2 NDE1 CTBP1 RNASE11 OR7D4 SMARCA5 OR10S1 PDE6H PDE3B BACH2 MMAB KRT28 BPIFB6 ARGFX KANSL1L PIWIL1 PSMB9 PLEKHA7 SIKE1 SULT6B1 INTS11 EN1 IMP4 TRIM59 NRAP HRH3 RCC1 ANKS4B SRSF1 SUCLA2 TRIM21 SLC25A31 DYNC1H1 LCORL BRIX1 PCBP2 NR2E1 NCEH1 SRRT FRYL VAMP8 L2HGDH CABS1 MAGEB10 MS4A13 ASXL1 SETDB2 TXNDC8 COG8 SREBF1 RPL13A RHOC VRK1 DAGLA PRICKLE4 PGK2 XRN2 SIRT6 FRS3 WIF1 PRC1 CCDC85A RARS1 MANF CSN3 TMEM101 EXOSC10 OR8G5 RNASE10 CNGB3 HTR1A COPZ1 GPR101 TAF4B ZMIZ2 MS4A5 ZEB2 DMP1 DYNC1I2 H2BW1 H1-8 SAR1B FGF2 MTIF2 DBNDD2 PRPF18 RND2 HMGCL PGBD1 RND3 SUPT6H TOB1 GLRA2 OTP RAX2 ACE PLD1 DDB1 IARS2 CTDNEP1 DEFA5 MIB2 ZIM3 CLASP1 NOP56 EFCAB3 PRSS38 NEUROD2 GHSR RUVBL1 PPP5C BMP3 EIF4E ISCU NCAM1 GPR78 PDILT RXFP3 GPR50 BPIFB3 PCMT1 HARS1 CEACAM7 IZUMO2 POU4F2 HCFC2 MSH6 HTR3E EAF1 SLC7A13 PTPN21 UBN2 KCNG4 TEX13A TSPO2 SF3B2 SLC35B3 PREB CAB39 KCNK10 LRP12 OR2D3 AWAT1 KRT36 TSPYL6 GCM2 OR5AU1 BPIFA1 RPL35 TAGAP RFPL4B RIC8A EIF2B4 OR2C1 NPTN STK39 JADE3 OR56B1 WASL GJB4 DEFB126 CHD4 OR10Z1 PYGO2 SERPINA7 PGLYRP3 RDH8 PHYH PSMA2 CER1 GIT2 HOXD12 ARID1A ECHDC1 WDR33 GPR119 RPE65 ANAPC5 CDK5R2 RRAS POLR3A RAD21 NIPBL SOAT1 OR6K6 FOXN1 NCOR2 CNPY1 CCT8 RPS19 HEATR5B CCNK NBEAL1 IGF2 PCNX2 OR5T3 PGM1 MAGEB3 NUDC LBX1 DYNLT1 PTPRA RANBP2 EGFR F13B SPATA31D1 NOVA2 SRSF11 DIMT1 ADGRD2 CACNG2 PRG3 TRIM40 FIGN IFNB1 BIRC6 PSENEN FAM47B SPPL2C UHMK1 NAGPA PRNP TFDP3 KRT82 RPS25 RFX5 EIF3I TAAR5 TMEM225 GNPDA2 SPTLC2 OR2W1 OTOP1 IAPP ATF7IP2 RABGGTB KRT9 MRGPRX1 CCT3 CST9 ZBTB48 RBPJ ARHGEF11 SIX6 PUM1 GDF9 CTCFL CYP2A13 XPO1 EXOC6B IL12B SLC22A25 NEK6 ZNF268 NPSR1 PDX1 SCO1 RXFP2 SERPINA9 TSPAN13 RPL11 PPIE RRM2B OR51D1 RPS17 B3GALT6 OOSP2 PRPF19 CAMTA1 TREML4 C8B MAGEB18 SSR1 HNRNPU SEC14L3 MTX1 HDGFL1 ZDHHC13 PAX4 PSMA6 MSANTD3 MLLT10 ATP6V1C2 NOBOX SNRNP70 HHAT SEPHS1 TUBG1 HRG NPNT KIFC2 RIOK1 DRD3 SNAP91 EIF3A CSRP1 SDAD1 CPSF2 FOXN4 PSMA4 PRPF38A ZNF747 SBNO1 CHMP1B OLIG2 FDPS SLC34A1 SPO11 B9D2 TMPRSS11A OR52W1 G6PC1 FAM47C OR5T1 EIF3B OR4D11 RPS11 TRAPPC3 ZNF75A ATP4B LGALS13 ENOSF1 PRDM13 LYZL6 DNAJC1 H4C7 GARIN3 RPL7L1 PCBP1 LSG1 BPNT2 C10orf53 SARS1 ITIH6 RPTN MED30 OR2D2 KRT71 ELOA2 DDX4 PANX3 PIF1 OR1G1 FAM50B CARS1 PAQR4 CLDN17 AK4 SDR9C7 MS4A10 SMARCA4 OR10A5 RPL18A RBM46 NLRP9 TCEA2 TAS2R50 CSE1L SCHIP1 ALKBH4 TIMM23 MRGPRX2 PMM2 OLIG3 SIN3A CDC42EP3 DUOXA2 NDUFA13 EFR3B OR51V1 MSGN1 CCNG1 INS ISX DEGS1 RP1L1 UTS2R WDR12 ADAD1 CDK14 APH1A NR1D2 CLEC2A HSPA9 DUSP7 ARFGEF1 POLR1B LPP MAK OTUD6A HMG20A RPL3L LYSMD2 VARS1 OR51T1 SLC17A6 SRRM3 TARDBP ADIPOR2 NME3 TOMM40 KRT84 KCNK16 SLC22A24 RPLP2 TGM6 MAGEB4 IPO7 BMP10 CDK19 POLR2F FIGLA GBP7 MLH3 KALRN ZNF512 TRHR TEX101 TSEN2 TSPAN16 CCL1 TUBGCP2 LRIT2 RETNLB POU3F4 OR3A2 DDX39B CDK17 AP2S1 RPS14 PATL1 ATP6V0D1 ZCCHC13 TECRL GALNTL5 ERC2 KAT2B EIF2B3 XIAP LARP4B MGAT1 TAS2R8 NAB1 MMP26 TPRX1 CYB5B MCM7 ACTL9 POLR2D CDC5L PCARE HMGCS2 PLAGL2 OR52M1 GSC2 RP1 ACTL7A ASF1A GSK3B XAGE5 RRM1 PPM1E STRIP1 SLC22A8 NPAS2 PROP1 MYBPC3 ESPN COPS8 OR2T10 RRBP1 BANF2 ATOH1 SIRT2 F9 SERPINB6 KRT85 OR7C2 TRIM67 KASH5 SLC35F3 PEX5L MED13L ATG2A NAA11 YIF1A INCENP NXT1 PRKAB2 COPS7B EIF2B2 TLCD5 GSX2 SEC24B MAPKBP1 FGF3 EXO1 SLITRK1 KRT77 RPL17-C18orf32 STT3B ZNF766 NAV1 TUBGCP3 DGKZ PARP2 ANTXRL DYNC2I1 HTR6 PRKAA1 CYFIP2 VN1R2 LEMD2 CHORDC1 ADAMTSL1 COPB2 WDHD1 CCT6A SLC22A13 TAF1L P4HTM OR4D1 RPS9 BRD9 NT5C2 HOXB1 RBPMS TPST1 MTFMT TKTL2 RNF135 LPA OR10H2 XDH NANOGNB OR52L1 SPATA16 PRKCZ TAS1R2 TSSK2 GRK1 AK2 RB1 CRX RRP9 POLE4 ZNF550 VHLL SRFBP1 LALBA SHCBP1L ZNF559 OR5C1 RPL5 FEZF2 RPS12 PAPSS1 PATJ KIR3DL3 TRIM14 DCAF4L2 RPL4 SLC2A2 VPS26A S100A10 KCNA10 NEUROD4 CHEK2 PRKDC TANC1 LATS1 WDTC1 PDS5A MAS1L KRTAP11-1 INTS9 RCAN3 OR7G2 CAND2 STAM2 MRPS31 FITM1 OR3A1 EXOSC4 PSMB3 TAAR2 LIN54 DDX46 CHML LHX3 ZNRF2 TPR LRFN4 SF3B4 TOP3A LSM14A CD200R1L CCND1 TEDDM1 PNPLA5 USP6NL RESP18 NUTF2 FGF4 RHOT2 ZNF513 MCTP1 CTCF CAPRIN1 BRCA2 TMPRSS15 DNM2 MEP1A COPS4 SMC4 IFT25 FEN1 CCNB1 SERPINA12 SEC11A S100A16 TYMS ZNF83 PSMC3 RNF17 MAS1 UQCRC1 SIX4 FNIP2 CDC16 SLC10A2 PROX1 MET GOSR2 LIAS PSMD4 TM2D3 TRIP12 CADPS DEFB129 RUFY4 BPIFC MEGF9 KAT6A DUOX2 PHF5A STAU2 GNAS SLC31A1 YJU2 AIPL1 ZNF648 NFKB1 PSMD2 PRSS55 TRERF1 HMOX2 FNDC7 RNASE12 PNO1 CLTC MYT1 RTN4IP1 ATM HTR2C POFUT3 PKN3 PAM SF3B5 FAM151A SS18 TAS2R7 HYCC2 THOP1 C1orf146 POLE2 OTX2 DUXA ADSS2 GPR139 IFNL1 PLA2G12A XYLT1 SLC2A7 DSP FUT5 PSMB6 OR2G3 CDX2 SNW1 RPL10L ASPM BARHL1 ARFIP1 SF3A2 TLK1 GRB10 EEF1A1 CFHR5 TCF7L2 MACF1 TMEM185B TGFB1I1 PRSS37 PLPP6 SCRT2 NUP93 SLCO6A1 OR56A4 SNRK EHBP1 SLC36A3 FEZ2 NANOS2 RPL35A MAP1B DCTPP1 RTP1 ZBTB2 RCC1L SF3B3 MC3R MCCC2 TBL3 ABL1 GABPB2 CRYGB HOMER3 CC2D1B GPR26 OR9Q2 TMPRSS11F LSM6 GXYLT2 OR1D2 ATR RS1 PSMD12 PPP2R1A CDK4 SMAP2 EIF3G RUVBL2 GPR45 ECT2 NME7 INF2 STON1-GTF2A1L DGAT2L6 CPSF7 KRT75 YTHDC2 PPWD1 WWTR1 CDC40 IER3IP1 OR10J1 DCP1A SLBP OR11A1 USP26 ITSN2 GOLT1A SERPINB12 RPL19 SMARCA2 AHRR USP39 NAA15 PARN LGALS14 BRDT TP53 RRAGC BCAR1 SON PMPCA RAE1 SMC1A REDIC1 TAS2R42 FMNL2 TMEM174 HIC1 LDB2 BRIP1 PHF20L1 CENPE IL36RN FZD6 FLOT1 RPL6 IL25 ADAM18 OR5T2 PNLIP DRGX NUP54 PHB1 HRH1 GPR31 SUSD1 UAP1 TTC7A SEMG2 HNRNPL DSG4 ZDHHC2 FAT4 LIPM PIGK HDAC10 MTNR1B SUPT5H OR8A1 DHX8 PSMC4 HTR5A POU4F3 TPD52L3 MICU1 CDC37L1 PSIP1 GDF2 CTPS1 MEP1B FLAD1 KSR2 INSL5 TAS2R39 BSND GCFC2 LETM1 DDX54 NAMPT CDCP2 NEURL1B OR51B6 CHMP3 GNL3 CCNL2 DDX49 GMPPB RBMXL3 AARS2 S100G GMPS LTV1 SLC22A12 TJP1 GRM5 SCYL1 TMEM161B SOX1 STIM2 UPF3A PHLDB2 INSM2 AWAT2 SFXN3 PTPRN NCBP1 JMJD1C PPA2 FAM111A UBA1 TRPC5 FEZF1 OR5W2 SFPQ BCL11A OR56A1 OR52I2 PDCD2 SP110 DTL BET1 SKAP2 POLR2B HTR3D SPATA21 PPIB SOX14 XYLT2 PRPF31 TNFRSF10B PRSS33 FCRL4 NNT PASD1 ACTL7B GTF3C4 USP13 IL13 IFNW1 ZG16 GRIP2 CAVIN1 RPS5 ENOX1 DACH1 PDYN BOP1 SLC6A18 B3GNT6 APOF OPN5 AFG3L2 ACTL6A GPR52 PPP3R2 CLCA1 TRPC7 SNRPD2 RPL27 ENTHD1 DMXL1 UBE2L6 BPTF H2BW2 GOLGA6L2 DDX21 PRDM14 CATSPER4 GPRC6A NFX1 PAX1 EZH1 TAF5L EVX1 PSMA3 IPO13 LRRC10 RGS14 OR10R2 CAD ALX3 PLXDC2 TSGA13 PARD3B KMT2C PSMA1 BIVM-ERCC5 PAGE3 RERE STK11 GALR3 NHERF4 SDC1 IL21 SNU13 SAXO5 MYEF2 UBA5 WDR72 INTS6 ALPI OR14A16 ICAM3 PSMD1 CHSY3 TBC1D24 RANBP6 SLC13A1 BMPER RAPH1 SRCAP FANCM TGFB1 HUS1B SRP19 EHMT2 NOX3 COX7B2 ALK LRR1 ZNF264 CABP2 MAPK8IP3 OR13D1 TANC2 MEOX2 RPL37A RTRAF OR2H1 CBLIF PAFAH1B1 OR5P2 CYP2C19 CDC50A IFNK CCKAR KRTAP15-1 POLL KHDC3L EIF3H SPACA7 RPL18 SAMD7 TMPRSS12 PRSS58 KLK12 RCL1 NDUFA9 MAPK6 ADAM10 MLH1 CHEK1 DMRTC2 MED12L ESX1 MAGEC3 TADA2B TAF9 FBXW7 DEFB127 SNRNP200 PRPF3 TNFRSF1A RAD9A VAX1 OR8B8 TOMM40L TBX10 HAO1 TOP2B RAB11FIP3 PSMD11 CBX7 NAA38 FOXR1 ZC3H6 ZP2 FKBP5 PFDN5 ADAP1 RNF139 POMT1 DDX51 LHX5 CYP7A1 CDC14A MCM2 FLVCR1 MED14 PRPF8 PCBD2 CNGB1 AICDA SYNJ1 PRPF40A TLCD3B MAPKAP1 TFAP2D NAPG OR1E1 RPL32 MRGPRX4 PLA2G4E CSDE1 MOCS1 MYD88 MPRIP CIAO3 MAPKAPK2 IL9 RPS13 PARP3 DUSP21 GABRA1 PFN2 GABPA MYC OR52A5 ZSWIM3 FNDC3B NEUROD6 PSMB5 KRT35 CNGA2 GRM6 IL31 MBD3L1 ANKS6 OR52K2 SCAF8 COX10 SLC32A1 GRPEL1 NUP205 GK2 DGKK PPP4R3B GPR148 RAB31 FMN2 ZNF488 OR1L6 OR10H3 THRAP3 TICAM2 PACS1 OR4C11 SLC30A1 LGALS1 CSHL1 KRTAP13-2 NUP98 OR6S1 HEATR1 GFUS CETN1 OR13C3 PSMC2 SLC6A5 APC TUBB6 RNASE8 CUX1 ASAH2B TCERG1 COPG1 HSPE1-MOB4 CCNI2 KANSL2 CRNN FABP2 KRT2 ELL2 SPHK1 OR7A17 SEC61A1 SEPTIN14 TAS2R40 EXOC3L1 UMOD LIX1L IL36B SNX24 SPINK14 CREG1 DISP1 LMBR1L SUSD2 IDH3B OR3A3 FXYD5 SAMD4A IL17F VIM TGFBI DPP7 VANGL1 ULK1 ATXN7 ZNF683 SUPV3L1 RPL13 ADH7 USP53 SPON1 CCT5 MORF4L1 MAPT VPREB1 ANKRD30A REG3A OR10H1 ROBO3 GFRAL DLG5 RPL10A KRTAP13-4 EEF2 ZNF597 PSEN2 SOHLH1 FTSJ3 DMRT1 OTOP3 RRP1B OR5V1 SKI STXBP6 DKC1 NCR2 CHMP2A ATP6V1E2 LSM4 CYB5A NPC1 OR2T4 SMC1B HACL1 ERAP1 GPR151 TAS2R13 SNRNP27 RPL26 ALAS1 GLRX2 IL17A USP38 RPLP0 PPP2R2D TRPM1 RPA1 MAP4 MMD2 CAP1 CYBRD1 RPS20 SLC25A43 LARS2 OR2T1 CNTNAP5 PGLYRP2 UNC119B NUMB ASIC5 C8A MAGEA10 NOTO LCMT1 VPS39 MOGAT3 OR1A1 RC3H1 PHF11 COL20A1 ATAD2B FLG2 IL16 ARHGAP5 RPL36 NCOA7 PABPN1 CDT1 LONP1 RPL12 ARRDC2 SPATA32 FANCI SRSF3 U2AF2 TP53INP1 HNRNPM FAH MVP OR52B2 TAF1D MRPL17 OC90 IL26 CSN2 MFRP MAPK1 RPL14 RHPN1 TNFRSF12A KCNK18 KIF15 ASZ1 CCT8L2 MOV10L1 FERD3L POU6F2 EPAS1 SNRPD1 XAB2 CRK UBE2E2 EIF3D PTF1A CST9L CD2AP NPFFR1 OR4D9 RPL10 PRLH KRTAP26-1 SNRPB2 TBR1 OCEL1 BMP15 PPAN-P2RY11 PSMD13 OR4C3 TRIM42 KIF2B EIF3F TSSK1B DYNC1LI1 CYLC2 ANKRD11 TAS2R1 ABHD12B PPP2R1B ABCF1 KRT26 TINAG TAS2R9 MBL2 SMUG1 E2F8 TRPV5 FST BANK1 GPR32 TTBK1 CPSF3 LZIC ABCG8 SPIRE2 OR4K17 ABCB7 ACSF3 ANKRD60 TRRAP GJA9 ARHGEF2 QARS1 OR4D10 TFIP11 G6PD PLA2G2F PFN1 NLRP5 KMT2A RBP3 ATP7B TBXT TBC1D2 STRN IL38 FRMD7 PAPOLA PDCL2 TBC1D25 BTG3 INSL6 ACTR6 IKBKB ARPC1A SDSL SCN10A GPT C16orf78 UBQLN3 SLC22A6 ARPC1B MCM4 NDST4 XAGE2 SLC25A37 NPHS2 POLR2I KARS1 PLEKHG5 GAR1 AFM SCRIB SPIRE1 RFX6 LARP1B PXDNL SPECC1 COPS2 EIF4A3 LIN28A ARID4B RIN2 TAS2R60 KDM6B CDK13 IDH1 POU5F2 OR52A1 RPP40 TDRD15 RBPJL USP29 KPNB1 NUBP1 NYX KRT73 WSB2 RBM14 CENPQ TAS2R16 ABTB2 ERH NUP210L FOXK1 MAGOH ART1 ZYX RPP38 KCNMA1 DDI1 SLC17A2 BANF1 TTLL11 TBC1D21 PRAMEF19 PDE8A MTCL1 CCNT2 OR2AK2 PRDM9 MTREX AGFG1 CYP4F8 POM121L12 MYO1B PRAMEF2 NDUFA2 ARHGEF7 KRAS LCT TBC1D1 BEND2 SUN5 HCRTR2 GKN2 LCN9 RPL24 MARVELD1 PLA2G2E CDK1 TAS2R43 PSKH2 PUS7 GNB5 IQGAP1 KRTAP13-3 GAS2L2 SCP2D1 H2AC1 CCT4 OR2G2 ARPC5 SPARCL1 GEMIN2 YIPF1 TMPRSS11B GPR152 CHRNB3 NUTM1 COPE OR1A2 CTNNB1 INPP5K TIMM10

Column: 41467_2021_21478_MOESM6_ESM.xlsx-3-Unnamed_1
Caption: Supplementary Data_3
Genes (1873): VIM B3GALT6 ZC3H6 PTF1A TSGA13 KCNK16 RANBP6 RPS19 IL3 DYNC1I2 GEMIN2 EN1 TATDN1 TEDDM1 NPC1 FBXW7 IFNK IL36RN OR1L6 TRRAP CPPED1 TPH2 FIGN ISX COQ10B VAX1 EIF3D SIRT6 TLCD3B MSANTD3 USP6NL MTOR CDK14 UBN2 TMEM131L LIX1L TMIGD1 PAM CST5 STRIP1 CNGB3 GPR50 MMP26 POGZ CYP7A1 EXOSC4 MED14 SAMD12 COPS8 SULT6B1 CDC14A CD59 FOXN1 FAM135A TNFRSF12A DMXL1 TAS2R39 SORBS2 NYX FOXN3 KCNA10 FZD6 SEC61A1 KLHDC10 NLRP8 OR10A4 ZYX LYSMD2 CNKSR1 NPFFR1 DCAF8L1 LIAS SPIRE1 IL16 GNAS OR5W2 IFNL1 MBD3L1 OR51F2 AP2S1 KIF2B BRCA2 NCOR2 PPP3R2 TDRD15 ADAM20 CPSF7 MET MOCS1 TWF2 MYD88 RPS6KA4 IGF2 KRT85 DDI1 TAS2R16 MAT2A RPL18 CLRN1 NXF1 HMGCS2 PSMD1 DMRTC2 CDK13 PRNP ACTL7B MTREX PARP3 GPRC6A RPL4 EZH1 SUSD2 INPP5K RPL36 DEFB129 FXYD5 TPR ZNF83 OR5P3 CTNNB1 DDX18 RPL7A RAX SRRM3 DYNC1H1 IPO13 ABCF1 OR56A1 UBE2V2 PRICKLE4 RIC8A ETFB KRT25 IL26 USP42 CYB5B GNL3 PSMD2 RUVBL1 RUFY4 RBM14 ETV7 LETM1 PPIL4 SNW1 ANKRD11 TMEM9 SLC6A18 MAK FIGLA TUBB6 GPR101 PARP1 ATP6V1E2 STAU2 KCNMA1 GYS2 ENOX1 KRTAP13-2 PTDSS1 RPL26 EIF3A NAA38 HMOX2 CHD4 DNAJC1 SLC13A1 FFAR1 PRLHR PROX1 TAF5L UROC1 FOXR1 OR52I2 TEX101 POM121L12 NEK6 OR2G3 ZBTB2 KMT2A BMP3 CHEK1 LRBA NKX2-2 TPD52L3 EIF3H BCL11A INSRR SOS1 GPT MRPS31 BICD2 CETN1 PXDNL LRRC10 C1orf146 FAT4 SNRPD2 OR4C3 GMPS POU4F3 CLEC3A NPNT CLTC HCFC2 PMPCA SPPL2C NLRP9 SEC14L3 RRM2 ATF7IP2 TRHR TAF1D EVX2 HDAC10 LDB2 OR8G5 MVP SLC25A37 INF2 FAH CYP4F8 POLE2 OR1S2 FGF2 OR5I1 BRIX1 ARHGEF7 MEP1B PRPF18 RNF113B CCT3 MAGEB10 RPS4X ZIM3 TFAP2D GSX2 PSMB3 ANKS6 OR2T1 SLITRK1 ACSL3 OR10H3 MANF MAP1B EPC2 OR5AU1 MCTP1 U2AF2 TBPL2 G6PD AXIN1 DEGS1 SNRK OR6S1 H4C7 CSE1L SERPINA9 ATM SLC2A2 MSH2 CBX7 SEMG2 RANBP2 GOT1L1 F9 RCC1L GAR1 CCND1 SERPINA7 PSMB6 SLC35B3 CRX OR2W1 TBC1D21 TLK1 PAPSS1 SUPT5H PRPF40A UBA5 OTOP3 MAPK8IP3 OR5P2 LAMB1 TANC2 TM2D3 CHRNA6 HEATR1 NUP93 TMEM54 CRK RPL32 CDX2 ESRP1 TAS1R2 POP7 PUS7 EVX1 HHAT ECT2 ACTL6A LCT ATP4B SUPT6H ASF1A ARCN1 KHDC3L CDS1 RRM1 AP2A2 UQCRC1 GMPPB P4HTM UPF3A TCEA2 CLCA1 TMPRSS15 PLK1 NHERF4 OR14A16 PPIE LCMT1 DACH1 TREML4 BEND2 CSTF2T FEZ2 PHF20L1 SMAP2 CSN2 TMEM101 NAMPT TAAR9 TTC7A UAP1 MMD2 SLC34A1 PTPRS GDF2 RRBP1 CCNL2 OR6V1 GPR139 ADAD1 PRSS33 TRPV5 ADAM2 ANKS4B IL17A FUT5 BPIFB3 PTPRN ZBTB10 FAM47A POU4F2 TRIM40 LIPM OR2D2 PPM1E ART1 GK2 ISCU PRDM16 EIF2S1 HTR1A SIN3A XAGE5 OR2AT4 H2AC1 CHEK2 ADAMTSL1 TBXT UTS2R MOV10L1 BRDT CDK4 GALR1 ZCCHC13 ASIC5 CACNG5 CDC37L1 PCNX2 GJA9 AQR CAD RPL7 OCEL1 VHLL SCRT2 TNFRSF10B XRCC1 TTBK1 IFIT1B TRAK2 NANOGNB GPR148 SLC11A1 OR4D10 SNRNP70 FNIP2 LRIT2 RPL10L SPIRE2 CATSPER4 CAVIN1 OR10J1 ASB17 MCM4 CDC25C NPEPL1 DDX4 HOMER3 PRXL2B SMARCA2 OR56B1 H2BW1 OPN5 THRAP3 NCK2 SPACA7 C8B OR8U3 SCRIB NAV1 SF3B3 HLX PCARE NLRP4 FAM50B CCT6A ZP2 SLC17A6 HNRNPK SUSD1 SF3A2 G3BP2 SSR1 OR52R1 ASXL1 PACS1 ISY1-RAB43 INSM2 GRB10 EIF4E CEACAM7 RAPH1 NAA11 MTNR1B HADHB DUSP8 CAMTA1 PRSS58 PGLYRP2 LGALS1 OR52M1 MAP4 TAS2R40 OR52E8 NEBL RPL7L1 XAGE2 NDST4 MED13L SFPQ PIWIL3 THOP1 PGBD1 MYF5 CALM1 TRIM14 MC2R GSK3B PREB PSMC2 GPR45 NAA10 PGLYRP3 RANBP9 RPS25 KIF15 GLYR1 CLPTM1 RDH8 TNR OR12D3 TMEM174 UBE2L6 TIMM10 COPZ1 BRMS1 NAB1 KRAS RPL10 ERAP1 BZW1 IL36B ATP6V0D1 RETNLB OR1N2 RPL38 POLR2I PDS5A SAMD4A TGFBR2 PAPOLA LARP1B PRSS38 SF3B2 PSIP1 RBMXL2 PLEKHA7 FLVCR1 PAFAH1B1 OLIG3 RHPN1 CD200R1L ZNF268 OTOR MCM2 ERC2 PPP2R1B HIC1 VN1R4 MSH6 EIF3F TMEM64 ARHGAP5 TAF4B ACSF3 ROBO3 MIA2 OR4C11 SHCBP1L TIMM23 UBE2E2 RPP40 MAS1 BPIFA1 DNMT1 BARHL1 RACK1 RILPL2 DKC1 NUMB TOB1 MORC1 TXNDC8 STIM2 INS RIOK1 OR2G2 NEUROD2 PPIB NUTM1 PHLDA3 IARS2 NUTF2 RPS20 DEFA5 PATL1 POLR1B KRT75 SCGB1D1 RXFP3 APC NNT UHMK1 L2HGDH CENPQ ARFGEF1 RTP1 UTRN SYT13 COPG1 CST9L CLDN17 OOSP2 ARRDC2 RC3H1 KRTAP26-1 GDF9 RTP2 ZNF597 AARS2 PGM1 OR2D3 IPO7 EXOC3L1 IKBKB TAS2R42 PDCD2 RBPJL GOLT1A MON1A ANAPC5 ABCG8 PSMA6 RPL19 PABPN1 ERO1B YIPF7 GRPEL1 CREG1 SPINK14 UTP14C SLC18A3 AFG3L2 YIPF1 PFDN5 PSMC4 IQGAP1 SOAT1 IQCF1 HPS5 ADAM18 TRPC7 ANKRD30A SLC17A2 KRTAP11-1 ZNF512 RARS1 KRT26 DARS1 LHX5 RPL3L OR1A1 PCBP1 PAGE3 OPA1 PLAGL2 ALAS1 OR52B2 RTRAF SERPINA12 ARFIP1 DDX51 CYP2A13 OR51B6 PRDM9 BOP1 ACE CCL1 ITPRIPL2 OR3A1 VAMP8 NOTO SNU13 GAS2L2 SRFBP1 SEPHS1 DCP1B LBX1 CHMP1B PSMD4 IL31 RAD9A LSM4 DYNC1I1 LIMK2 H1-8 PLA2G2E OR51V1 OR2T4 GPR119 FLAD1 PDE6H GHSR CABP2 JADE3 OR5T2 GALNTL5 ADAM10 WDR72 PRKCZ ZNF648 STK39 CAND2 SON PFN2 CDX4 RPTN ADAM30 CCNK GKN2 PPP2R1A INSL5 RNF130 CLEC6A GOSR2 CHAT PARN NAGPA OR4D9 OXCT1 TGFB1 RBMXL3 VPS39 OR6K6 OR52L1 MBL2 PPA2 RPL13 MEGF9 MLF1 ATP6V1B1 MYO1B DGKK WDHD1 OR6A2 RPS12 DTX2 GOLGA6L2 ACTRT1 NCBP1 GNPDA2 RGS14 HARS1 NR1D2 OR7G2 SLC22A24 NAPA SNRPB2 RUSC1 TSSK1B HSPE1-MOB4 CCT8L2 TMPRSS11F PHYH MC5R SLC6A7 VTA1 FAM111A KARS1 IL12B TLCD5 PNPLA5 PLA2G4E ADAP1 RPA1 MPRIP ERLEC1 CABS1 OR10S1 WDTC1 UMOD PROP1 GABPA MEP1A PSMB5 SLC31A1 MRGPRX4 IRGC RNASE8 TAS2R41 SAXO5 RUVBL2 SLC25A43 CTCFL TAAR8 LATS1 ALKBH4 GARIN6 SFXN3 H2BC1 NDE1 S100A10 LONP1 PARD3B TBC1D24 POP5 TRERF1 NCOA7 CHML RPL27 DNASE1L3 CCNB1 POLL TJP1 PLD1 KALRN DRGX SI STAM2 WDR33 REDIC1 HOXB1 BMP10 GABRA6 NANOS2 SLC25A2 SLC22A6 RRAS RPL12 OR10R2 PRDM13 MTCL1 IFT25 TAAR5 NCAM1 LHFPL5 BRD9 PHF11 GOLPH3 KAT2B OR10H1 TP53 RPS5 PSMC1 POLR2F EIF1B WIF1 PTCH2 BMP15 RPL35A PRAMEF2 MYEF2 MS4A5 TAAR6 IER3IP1 PRKDC DLG5 OR2C1 TYR NUDT12 AICDA NME3 SEC31A RPL6 CCNA2 ARID1A CST9 NCAPH TRIM59 EHBP1 DSG4 COPA TAS2R9 EGR4 FMN2 OR5C1 RHBDF1 TEX13A SLC25A31 LIM2 SLCO1B1 CCNI2 IVD PLXDC2 PSMD13 TASP1 TRIM21 MLKL STK11 MAGEB18 DDX47 ZEB2 NODAL KCNK10 SIRT2 SF3B5 KRT76 KAT6A CTPS1 DBNDD2 PSMC3 PRDM14 CCKAR OBSL1 YIF1A DSP RPL24 SLC35F3 SPRYD3 BRCA1 ARID4B SNRNP27 TRIM42 DDB1 CASKIN1 LHX3 CARS1 MAGOH PLEKHG5 USP13 RAB31 S100G PSENEN ABCB7 SLC22A25 NFX1 TAGAP STXBP6 NLRP5 PEX5L SCO1 MSGN1 MS4A13 USP29 TANC1 RPL37A NPAS2 EIF6 TAF1L FGF4 OTP ARL6IP5 PLEKHO1 NT5C2 PASD1 OR7A17 TGM6 SOHLH1 USP39 FEZF1 DNM2 POU6F2 OR52W1 TKTL2 TOMM40L SMARCA4 NME7 MAGEB3 CHORDC1 APOBEC1 KCNK18 NOX3 ITSN2 ANKRD55 SPATA16 DCANP1 PARP2 MIB2 DDX39B RFPL4B TTLL11 SAMD7 LRFN4 DGKZ DDX49 KRT71 SLC35B2 OR8A1 CABP5 GPR31 EIF3B IL38 DUSP7 EEF1A1 EIF3E FITM1 AURKB GNB4 WSB2 GUCY2F EXOC6B OR3A2 PRUNE1 PDX1 APOF TOP3A PSEN2 STON1-GTF2A1L GFRA4 FOXK1 PANX3 FRYL RPS7 FEZF2 ITIH6 OR2T10 NUDC ZBTB44 GAPDH PNO1 SNAP91 TUBGCP2 SRRT LRP12 SOX14 GPR32 FRMD7 NPSR1 RPL3 PRC1 CACNG2 MOGAT3 FCRL4 XYLT2 ATOH1 GJA8 MAPK6 MMP20 CHMP3 SYS1 TUBG1 RAB11FIP3 OR10Z1 TOMM40 OR10X1 PPP2R2D ARPC1B BMPER BPIFA3 CILK1 PKD1L3 MYT1 RXFP2 ADSS2 ARGFX RPP38 HACL1 RHOC OR4D1 XPO1 MUC17 OR1G1 USP53 RPS13 PNLIP CIAO3 SF3B4 CADPS SPTLC2 REG3A HMG20A SPHK1 PRAMEF19 PRSS37 UBAP2L COPE INCENP HMGCL MCCC2 DSN1 IDE SF3B1 CST11 EFCAB3 NUDT21 TSPAN16 SAR1B SKIC8 KASH5 ABL1 XKR7 IL21 RBP3 ENTHD1 NOVA2 ACTR6 GCFC2 PHB1 DIMT1 MAPK8IP1 GPX6 LAMB2 ATXN7 FHOD1 LRIT1 CFHR5 GTF3C4 KMT2C FABP2 RIN2 SRCAP SDAD1 PPAN-P2RY11 GCM2 EIF3I RPL17-C18orf32 WWTR1 SKAP2 GLRA1 INTS11 GML RPN2 GRK1 IMP4 TADA2B NAA15 SRSF11 XAB2 FTSJ3 FNDC3B LGALS14 MTIF2 COPS7B DNTTIP2 PRG3 BSND PSKH2 NCKAP1 DUOXA2 MAGEA11 DUSP21 DEFB127 HTR3C ARHGEF3 NUBP1 GLT6D1 FAM47C RPL5 RPL35 KPNB1 DDX54 PIGK DHX8 VN1R2 RHOT2 EXOSC10 PIWIL1 CYTIP CSDE1 MAPT EIF2B4 KRTAP13-4 PRR3 RNASE11 EFTUD2 FUT9 RPL13A KICS2 OR52K2 CUX1 MTFMT AK4 TFIP11 TINAG OR7D4 SETDB2 RNF2 MARVELD1 TFDP3 ATP6V1C2 SUCLA2 ALYREF NPHS2 BPNT2 ELOA2 TRIML1 DUOX2 LYZL6 AIPL1 LPP LCORL TAS2R8 RPS17 TEX55 MND1 DDI2 ZAN TECRL UBE2U UBA1 CDK2 RPP25L TBL3 XIAP WHRN SMC1A NCEH1 ACACA RFX6 SMC3 DYNC2I1 CCT5 DGAT2L6 EIF2B3 TBCE ECHDC1 NR2E1 ZBTB48 ALK POFUT3 LSG1 ELL2 COL20A1 KRT35 SLC7A13 TRIM67 GIT2 NOBOX GRM6 TEX264 CLEC2A FMNL2 HNRNPM DCAF4L2 ASPM BANK1 PRPF31 TAS2R50 ANAPC4 ZNF488 PAX4 RBM17 OR1B1 RTN4IP1 SRSF3 MED30 ANKRD60 COPB1 LSM14A KDM6B GPR52 MICU1 MAPKAP1 HYCC2 CNBD1 MMAB SS18 CNOT8 WASL NDUFA2 RPA2 MAPKBP1 ADGRD2 GPR78 EIF4EBP1 ZG16 CIAO2A TRPM1 SIX6 B9D2 CDC40 COPS2 NUP133 SPARCL1 DISP1 IFNB1 OLIG2 NIPBL OTX2 TRPC5 RAE1 SLC22A12 RBM46 TARDBP KANSL2 KRT77 PAQR4 GPR152 POMT1 CAP1 PRSS55 MGAT1 SLC22A13 AURKA LZIC DMRTB1 MFRP MTMR4 FRMD1 ASZ1 TAAR2 TMEM225 SEC23A NDUFA9 NXT1 PDHA1 IL22 OR56A4 ABTB2 RPS11 FEN1 KCNB2 XYLT1 PNLIPRP1 TBX10 RP1L1 ZSWIM3 TSEN2 IFNW1 VPREB1 OTUD6A ACTL7A ADIPOR2 SLC2A7 HCRTR2 SYNJ1 PPWD1 FANCM BANF1 TMEM185B LTV1 NUP54 G6PC1 RFX5 ADH7 FLG2 FNDC7 CSN3 RNF139 TBR1 SIGLECL1 BPTF MORF4L1 SGK2 KRT78 FDPS TAF9 TNPO1 OR51D1 GRM4 ARHGEF2 CSTL1 KIF9 PSMB2 MEPE MLLT10 SRSF1 CYFIP2 KRT74 CYP11B1 CDK17 NMT2 ACCSL PCBD2 SERPINB12 HAO1 MED12L PAK3 PHLPP2 HTR3D SNRPB PDE3B SCYL1 MS4A10 SLCO6A1 CHRNB3 DTL F13B SLC30A1 OR5T3 RESP18 ATAD2B TXNL4B TCF7L2 DCTPP1 SMC1B SLC39A12 OR3A3 KCNG4 SREBF1 FAM151A PIF1 FKBP5 KRT40 PSMD7 DAB1 PCMT1 TRAPPC3 COPS6 DCST2 OTOP1 IL13 ZNF264 RNASE13 SPTA1 XDH TBC1D1 SLC32A1 DAGLA NPDC1 KCNT1 ATP7B HTR3E EPAS1 MED12 TUBGCP3 RPS18 ZDHHC13 IDH1 ALX3 GARIN3 AGFG1 CDK5R2 OR7C2 SSTR4 HNRNPL CERK LEMD2 CNGB1 CDC42EP3 KDM6A OR4K17 PUM1 CYP26C1 CPSF3 ZNF75A TNFRSF1A ZFPL1 EIF4A3 PATJ GLRA2 PSMB9 POLE4 ULK1 PRKAA1 TNK2 UCKL1 CCNT2 CPSF2 CYB5A EXO1 PRLH ZNF175 BACH2 RAN SOX1 PRPF38A ABL2 GRIP2 OSBPL10 DPP7 SKOR1 PDILT AWAT1 AK2 LIN54 SCN10A NCR2 BANF2 UNC119B MAPKAPK2 TUFM WEE2 SNRPC RNF135 FGF6 HDGFL1 BCAR1 SERPINB6 TMPRSS11A MRGPRX2 ABHD12B IL36A GXYLT2 FERD3L NLRX1 TRIM60 TGFB1I1 COPS4 RPE65 SBNO1 TOP1MT ARPC5 SDSL EHMT2 SNRNP200 CDC16 CC2D1B RBM22 CTDNEP1 COG8 POLR3A KIFC2 OR10A5 NUP210L CAPRIN1 FAM47B NEURL1B DMP1 PMM2 HSPA9 GRM5 EEF2 ZMIZ2 GBP7 KRTAP13-3 SUN5 NDUFA13 NEK9 RB1 NRAP SNX24 OR9Q2 KIF1C CAB39 MAGEA10 NUP98 RCL1 TRIP12 MAPK1 BIRC6 RND3 TSHB DEFB126 USP38 ZNRF2 ANTXRL ZNF513 RPS8 CD2AP POU3F4 ESX1 EFR3B ICAM3 RRM2B TDRD3 TICAM2 NEUROD6 SMUG1 OR52A1 KLK9 DYNC1LI1 KLK12 RRP9 PHF5A PDYN E2F8 TGFBI RP1 LGALS13 CRNN CSHL1 TLN1 SLC22A9 MYBPC3 ARL5B COX10 ATR AHRR HTR6 IZUMO2 JMJD1C IL17F YY1 NFKB1 AFM FGF3 SDR9C7 RCAN3 SLC16A1 SUPV3L1 RPL11 RPS14 TPRX1 NOP56 PRPF8 OR4D11 CACNG3 TMPRSS11B GSC2 BRIP1 PPP1R8 PSMD11 TSPO2 PRPF3 PPP4R3B EIF3G USP26 PAX1 CTBP1 RPL10A NBEAL1 DYNLT1 SKI CDC5L FNDC9 TBC1D25 CYP2C19 CTCF BET1 RANBP17 SEC11A RTF1 PLPP6 AKT2 OR1D2 KRT36 APH1A KRT9 TOP2B RPL18A NETO1 PTPRA PSMA2 GNB5 SCHIP1 SIKE1 EIF5B IDH3B USP45 VRK1 DCP1A HTR5A TAAR1 LMBR1L ALPI PHLDB2 PCBP2 KRT2 KRT28 RS1 OR5T1 MAGEB4 TAS2R60 ZNF747 CYBRD1 EIF2B2 PKN3 TYMS COX6B1 CCNE2 CST8 PDCL2 WDR12 VCP PTPN21 RPL23A PLA2G12A CCNG1 YTHDC2 ERH SMARCC1 INTS6 BIVM-ERCC5 RD3 OR52B6 PLA2G2F LSM6 ENOSF1 PFDN2 RPL14 HTR2C PHB2 SRBD1 CELA2A CDK1 MLH1 NEUROD4 RBM25 PSMA3 HEATR5B SLC10A2 LCN9 AQP8 GJB4 GABRA1 CER1 FLOT1 MYC PFN1 GPR151 SLC36A3 ZNRF4 EGFR CHMP2A GUCA2A DNAJC6 MRGPRX1 NKAPL GALR3 AWAT2 MACF1 SPATA21 C10orf53 XRN2 RNASE9 SPATA32 ELMOD3 INTS9 TMEM161B RNASE10 GPX5 ZFR STPG4 EAF1 IL25 DDX46 CCT7 ADGRG7 PYGO2 CCT8 LMAN1L POLR2B FANCI COX4I1 COPB2 MRPL17 CSRP1 OR13D1 SEC23IP ZNF550 CCDC85A KANSL1L MAS1L VRTN STT3B FOXN4 SPTY2D1 CNPY1 TAS2R43 CDC50A STRN MAGEB1 ZNF785 YJU2 TBC1D2 SCAF8 FRS3 GFUS CCT4 ZNF683 DMRT1 MAGEC3 APOA4 SPO11 TAS2R1 PPP5C SYDE1 RBPJ TSSK2 PRKAB2 RABGGTB OR51T1 RAX2 GABPB2 ZC3H18 LARP4B DRD3 OR1A2 ATG2A OR52A5 VARS1 KRT84 POLR2D ARHGEF11 SNRPN LPA ESPN NPTN BPIFC ZSWIM2 FST MRGPRD RNASE12 TXNDC9 RNF17 SNRPD1 SMARCA5 SPON1 RRAGC NAPG RPS3 RPLP2 RRP1B TPST1 OR12D2 VANGL1 ATXN2 KCNV1 CDK19 HRH1 ASAH2B IL9 SPATA31D1 CDCP2 PRPF19 ZNF559 RND2 C16orf78 CDC6 IAPP TCERG1 SEC24B UNC45A MLH3 KIF22 OR5V1 SF3A1 HNRNPU RCC1 CDT1 HOXD12 CLASP1 SPECC1 ETF1 OR11A1 HUS1B TSPAN13 DYNLRB1 TP53INP1 KRT82 BAG4 OR1E1 PDE8A UST COX7B2 SP110 TAS2R13 OR2C3 KSR2 OR10H2 OR8B8 POU5F2 LUC7L3 OR2H1 GLRX2 C8A LRR1 SMC4 BTG3 MCM7 RPS9 OC90 VPS26A CYP11B2 RBPMS PSMD12 PSMA4 CHSY3 RHO MMP27 LIN28A SLC22A8 SBF2 RERE SCP2D1 PSMA1 GPR26 MTX1 SLC6A5 RAD54L RPLP0 LALBA OR2AK2 DDX21 HRG ARPC1A PGK2 ENO1 NUP205 OR8U1 ZDHHC2 BAZ2B HRH3 ACTL9 S100A16 H2BW2 TMPRSS12 CNGA2 RAD21 MEOX2 SOCS5 BPIFB6 SDC1 KRTAP15-1 DUXA DTX3L CYLC2 UBQLN3 CENPE OR13C3 B3GNT6 INSL6 KRT73 SIX4 SRP19 KIR3DL3 SLBP GFRAL CNTNAP5 MC3R ZP4 TAS2R7 TSPO ZNF766 LARS2 CRYGB TSPYL6 GCG
